Paper: PMC5981209
Source: Rummagene, which extracts columns of genes from supplementary tables. Genes are given as human symbols even where the study used another organism, and not in the table's order.

Column: fphar-09-00554.nxml--Target_gene
Caption: Table **1**  Primers used for quantitative real-time PCRCYP1A1CYP1A2CYP2A6CYP3A4Nrf2GSTA3,GSTM2β-actin
Genes (5): GSTM2 CYP1A2 CYP3A4 CYP1A1 CYP2A6
